Gene lists read by software from the paper's tables and supplementary files (Rummagene). Names were converted to human gene symbols, whatever the organism studied; row order is not kept.

Genes (6): KRT16 KRT5 KRT14 KRT10 KRT1 KRT17
Column: SKI2-2-e75-s002.docx-0-Antibody
Caption: The keratin expression profile in PN epidermis was summarized (Table **S3**)  Table S3  Click here for additional data file

Paper: PMC9060049
